Gene lists read by software from the paper's tables and supplementary files (Rummagene). Names were converted to human gene symbols, whatever the organism studied; row order is not kept.

Genes (16): ANKRD52, CD44, CDK6, DFFA, ERBB2, HGS, HPS4, LATS2, MAPK14, NF2, NUCLEOLIN, PDE2A, PLAG1, POLR3G, SPRING1, VEZT
Column: 13293_2024_588_MOESM3_ESM.xlsx-female_blood-Targets

Genes (16): ABCG2, ACTR1A, BCL7A, CCND1, CDK6, COXFA4, E2F3, HDGF, IGFBP3, LRRC58, PODXL, PRIM1, PRKD1, RFFL, SNRPD3, TRAF6
Column: 13293_2024_588_MOESM3_ESM.xlsx-female_blood-Unnamed_3

Genes (17): ATXN1, CAPN15, CDKN1B, DFFB, FADS1, ISY1, KLF13, MYO10, NKTR, NLK, PIK3R2, PTBP1, RBM8A, SH2D4A, SMC1A, TIMELESS, VIM
Column: 13293_2024_588_MOESM3_ESM.xlsx-female_blood-Unnamed_4

Genes (17): ABCB1, ACVR2B, ANG, ARHGAP29, BCL2L1, CDC14B, CDK2, CDKN1B, GTF3C4, HMGA1, KCNH2, MTAP, NONO, PIP5K1A, PSMB5, RAB1B, SGPL1
Column: 13293_2024_588_MOESM3_ESM.xlsx-female_blood-Unnamed_5

Genes (17): ANXA11, ARHGDIA, BCL2, BIRC5, CDC14B, GJC1, GPD1, GTF2B, ITGA5, PNP, POM121, QKI, REST, RPLP1, SP1, TMEM50B, VAV3
Column: 13293_2024_588_MOESM3_ESM.xlsx-female_blood-Unnamed_6

Genes (17): ATG14, BACH1, BAX, CCNT1, DAB2, DDX6, FAM20B, FHL2, G3BP1, GTF2E1, HNRNPD, HRH2, NCS1, POLR3G, PRRG4, ROR1, TACC2
Column: 13293_2024_588_MOESM3_ESM.xlsx-female_blood-Unnamed_7

Genes (16): ADCY6, BBC3, BTG3, CCNG1, CLTC, ETV5, FKBP14, FUS, GMCL1, HOOK3, HSP90AA1, KIFAP3, LTBP2, MAP3K9, NUP98, SCARB2
Column: 13293_2024_588_MOESM3_ESM.xlsx-female_blood-Unnamed_8

Genes (17): ALDOA, CELF1, EIF4E, ERGIC2, GINS4, GRIN2A, HNRNPA1, IKBKE, MAPK1, MDM2, MKI67, MLLT1, MMP15, ODC1, SLC7A1, SNAI2, WT1
Column: 13293_2024_588_MOESM3_ESM.xlsx-female_blood-Unnamed_9

Genes (16): AK2, BACE1, BMPR2, CHPF2, HSPA5, MAML2, MKNK2, NEK9, NFYA, NOTCH1, NPAS1, OGDH, PTPRJ, RAB8A, SLC11A2, WBP2
Column: 13293_2024_588_MOESM3_ESM.xlsx-female_blood-Unnamed_10

Genes (17): CDK4, CTDSPL2, GSR, IL6R, KDM2B, NDUFV3, NFIC, OGDH, ORC4, POLR2F, POU2F1, RANGAP1, SERBP1, SLC16A1, SLC67A1, TSKU, UBFD1
Column: 13293_2024_588_MOESM3_ESM.xlsx-female_blood-Unnamed_11

Genes (17): CADM1, CMPK1, DIS3L, HMGB1, KLHL12, MAT2A, MED28, OXA1L, PCCA, PKIA, PLXDC2, PRKAR2A, PURB, REL, RTN2, SLC16A10, VEGFA
Column: 13293_2024_588_MOESM3_ESM.xlsx-female_blood-Unnamed_12

Genes (17): ANKRD52, APC, DDR2, HMGB1, HSDL2, MAPK1, PBX1, PLSCR1, PPP1R11, PTGS1, RCOR1, SP1, STAT2, TMC5, TMEM223, ZBTB39, ZMAT3
Column: 13293_2024_588_MOESM3_ESM.xlsx-female_blood-Unnamed_13

Genes (16): B4GALT1, IRAK1, MAP4K2, MAPK3, NFE2L1, PCBP1, POLQ, REL, RNASEH2B, SAMD4A, SKAP2, SORCS2, STK4, TERF2, TRIM23, ZNF644
Column: 13293_2024_588_MOESM3_ESM.xlsx-female_blood-Unnamed_14

Genes (17): APP, ARHGEF2, CAPRIN1, CD47, CYTH1, HERPUD1, HMGA1, MICA, PCNT, PDLIM7, PNRC1, SC5D, SIX1, SLC2A5, TASOR, XRRA1, ZCCHC14
Column: 13293_2024_588_MOESM3_ESM.xlsx-female_blood-Unnamed_15

Genes (17): ACTR1A, AURKA, CNOT6, COL12A1, HNRNPK, MYBL1, NRXN3, PGM3, POFUT4, PPM1F, TMT1A, TNRC6B, TOM1, TPM3, XPC, YAE1, ZNF281
Column: 13293_2024_588_MOESM3_ESM.xlsx-female_blood-Unnamed_16

Genes (17): COL1A1, CSNK1A1, DNA2, DNAAF9, DYRK2, EZR, FGFR1, HACE1, MEF2D, MYH9, PGR, RHOA, SCAMP2, SF3B3, SH2B3, TNS1, TRAF1
Column: 13293_2024_588_MOESM3_ESM.xlsx-female_blood-Unnamed_17

Genes (17): BACH2, BMP7, CA5B, CLDN12, COG6, CUL2, EGFR, MLXIP, MMP16, MYC, NFIX, NNT, PLEC, RCAN1, RRP7A, UGDH, YWHAE
Column: 13293_2024_588_MOESM3_ESM.xlsx-female_blood-Unnamed_18

Genes (17): AGO1, CBX7, DNAJA3, EIF2B5, GSK3B, KDM6B, MPHOSPH9, MRTO4, NACC1, PLK1, PLXNA1, SFPQ, TACC2, TEX22, TMEM59, TRIM58, ZBTB7B
Column: 13293_2024_588_MOESM3_ESM.xlsx-female_blood-Unnamed_19

Genes (17): ABCA12, ABCF2, BBC3, BIVM, C1D, CHST15, DIAPH1, LDLR, LPL, LRRC4, NIN, NME4, PIGR, POC1B-GALNT4, POLA2, POLD1, SMG7
Column: 13293_2024_588_MOESM3_ESM.xlsx-female_blood-Unnamed_20

Genes (17): AGO3, AMOTL2, ANKRD52, EHD4, ELAVL1, FKBP5, G3BP2, ID3, NFE2L2, POLR2E, RAP2B, SEMA4B, SYNCRIP, TP53INP1, VANGL2, VAV3, ZRANB1
Column: 13293_2024_588_MOESM3_ESM.xlsx-female_blood-Unnamed_21

Genes (17): CIB2, CRKL, ENAH, FGFR1, FYCO1, GALNT4, HNRNPL, KDELR2, NOVA1, NUFIP2, POU2F2, PTPRD, QPCTL, TIMM17A, TMEM74B, VPS51, ZBTB20
Column: 13293_2024_588_MOESM3_ESM.xlsx-female_blood-Unnamed_22

Genes (17): ADPRH, ADRM1, AKR1B10, BAX, CASP8, CDKN3, CPEB4, GARRE1, GATAD2B, HSPA1B, LRRFIP1, NAA20, OPA1, PPA1, RHOB, SMC2, WNK3
Column: 13293_2024_588_MOESM3_ESM.xlsx-female_blood-Unnamed_23

Genes (17): ATG9A, ATOH8, BCAT2, CBX2, CCNT1, DAD1, ELAVL3, ENPP5, L2HGDH, NCKAP1, PAFAH1B1, PPP2R1A, SLC24A4, STT3A, TNK2, TUBD1, ZWINT
Column: 13293_2024_588_MOESM3_ESM.xlsx-female_blood-Unnamed_24

Genes (17): CD28, CFAP77, CHD3, COL13A1, COPA, EHD1, GNB2, KLHL15, MAP4, NAV1, PCDH8, PPP3R1, PSME4, SETD7, SLC35F6, TIMELESS, ZNF551
Column: 13293_2024_588_MOESM3_ESM.xlsx-female_blood-Unnamed_25

Genes (16): ASB6, CD68, CSTF3, CTNNA1, GOLGA8A, KDR, LMNB2, MKI67, NXPE3, POLR2D, PPP5C, TIMELESS, TNPO1, VPS13A, YIPF4, YOD1
Column: 13293_2024_588_MOESM3_ESM.xlsx-female_blood-Unnamed_26

Genes (17): CPE, DSC2, EP300, GATA6, GTF3C6, IGSF8, KHNYN, NDUFA1, NGFR, PPP1CB, PRKAA2, RPL36A-HNRNPH2, TNPO3, TRPM6, TXLNG, VHL, ZNF354B
Column: 13293_2024_588_MOESM3_ESM.xlsx-female_blood-Unnamed_27

Genes (17): ATP5PB, CABP7, CSNK2A1, FOXJ3, GLG1, HEY2, HNRNPA1L2, MAPK8, MEGF8, NDUFV3, NLK, POLR2E, PRKACB, RHEBL1, TMEM41B, ZNF385A, ZYG11B
Column: 13293_2024_588_MOESM3_ESM.xlsx-female_blood-Unnamed_28

Genes (17): ARL8A, CMIP, EIF4G1, EMX2, GK5, GRB2, H4C14, HERPUD2, HMGCLL1, PKM, PSAP, PSMD10, RBFOX2, S100A2, VHL, ZNF585B, ZNF704
Column: 13293_2024_588_MOESM3_ESM.xlsx-female_blood-Unnamed_29

Genes (17): CPS1, DSTYK, GJB1, GRB10, H4C15, HPSE, LUZP1, MKNK2, NFASC, NRGN, POLR2I, PSMD1, PTPN4, RAB11FIP1, SEMA4C, SMCR8, URM1
Column: 13293_2024_588_MOESM3_ESM.xlsx-female_blood-Unnamed_30

Genes (17): HPSE, JUND, ORAI2, PRMT1, PSMD5, PTPRJ, RAB3IP, RAPGEF1, SLC7A2, SLC7A5, TMEM184B, TRIM67, TSPAN15, UBR7, VAV3, ZC3H12C, ZNF785
Column: 13293_2024_588_MOESM3_ESM.xlsx-female_blood-Unnamed_31

Genes (17): ABL2, CXCL10, G3BP1, GRSF1, IREB2, KXD1, MINK1, NIPAL1, POLR2C, PSMD12, RAD51, RNF40, SIGLEC8, SUMO3, UBXN2B, VMP1, YOD1
Column: 13293_2024_588_MOESM3_ESM.xlsx-female_blood-Unnamed_32

Genes (17): ABCB7, ARL4C, ARNT, BTG2, DHX33, EIF1AD, FAM107A, FBXO46, GARIN1A, HAPSTR1, LGALS3BP, PRKCA, PSMB9, PTK7, RPL5, TFRC, TLX1
Column: 13293_2024_588_MOESM3_ESM.xlsx-female_blood-Unnamed_33

Genes (17): ACACB, ADCY6, BMPR1A, C22orf39, GMPPA, HOXA10, KCTD7, KMT2A, MOG, PTPN14, RPS2, RXRA, SLC12A7, SNRNP70, TMEM184A, YY1, ZSWIM6
Column: 13293_2024_588_MOESM3_ESM.xlsx-female_blood-Unnamed_34

Genes (17): ADAMTS1, AMD1, FOXK2, MRPS18A, MTFR1L, PCTP, PRKX, PTPRF, RAB11B, RBM27, SCD, SERPING1, SLC25A36, SNTA1, SRSF10, VEZF1, ZNF621
Column: 13293_2024_588_MOESM3_ESM.xlsx-female_blood-Unnamed_35

Genes (17): ANKRD33B, C2orf72, C3, CCDC6, HRH4, KCNJ6, LAD1, LSM4, MED22, PLGRKT, PTPRG, PTPRJ, RNF44, RUNX1T1, SFRP1, XIAP, ZYG11A
Column: 13293_2024_588_MOESM3_ESM.xlsx-female_blood-Unnamed_36

Genes (17): ABCG8, CAPZA2, E2F2, KRT32, ODF2L, PTPRM, PVR, SERPING1, SESN2, SETD1B, SHOC2, SMARCE1, STK10, TAF7, TIPE1, TM4SF19, XRCC6
Column: 13293_2024_588_MOESM3_ESM.xlsx-female_blood-Unnamed_37

Genes (17): ALDH18A1, ARSD, C3, CD1D, CDK16, DDX19B, EPM2AIP1, GPR75, KREMEN1, L2HGDH, LIPC, PIGQ, PURB, RPRD2, SEMA3B, TAPBP, ZFP91
Column: 13293_2024_588_MOESM3_ESM.xlsx-female_blood-Unnamed_38

Genes (17): ARMC10, ATP6AP2, C8A, CDK9, DPY19L1, FOSL1, LSAMP, LSM4, NUDT3, RAD23B, RASGRF1, RGP1, SIGLEC9, SLC39A7, SLC67A2, TNK2, UBTF
Column: 13293_2024_588_MOESM3_ESM.xlsx-female_blood-Unnamed_39

Genes (17): ACVR1, ANAPC16, C1QTNF3, CAD, CDC42EP4, CHRNB1, MON1B, NLGN1, NUDT21, ORAI2, PXMP4, RAP1A, RORB, SMAD6, TUSC3, UBE2G2, UGCG
Column: 13293_2024_588_MOESM3_ESM.xlsx-female_blood-Unnamed_40

Genes (17): ANP32A, AP1S1, ARID4A, BTNL9, CANT1, CCNB1, COX6C, CRH, MBNL1, NUP214, POLR3K, PRMT3, RREB1, SUMF2, THSD7A, XPOT, ZBTB46
Column: 13293_2024_588_MOESM3_ESM.xlsx-female_blood-Unnamed_41

Genes (17): CCBE1, COPS3, CRK, CUL5, DPF2, ENTPD1, FTSJ3, GNAS, KIF3B, LEPROTL1, LONRF2, MDFI, PCNP, PRICKLE1, TAF13, TAF15, ZNF703
Column: 13293_2024_588_MOESM3_ESM.xlsx-female_blood-Unnamed_42

Genes (17): CBX4, CHEK1, DBN1, DGKZ, GDAP1L1, GNB2, KCNE4, KCNK10, MYO5A, NXN, PIAS2, RPA2, SARM1, SCUBE3, SLC35G1, SLC39A6, ZNF800
Column: 13293_2024_588_MOESM3_ESM.xlsx-female_blood-Unnamed_43

Genes (17): AFG2A, ATF7IP, CAMKV, CTC1, DBT, DNAJA3, EFHB, GIGYF1, HNRNPA1, MADD, PEBP1, RILPL1, RPS6KA3, TBKBP1, TIMM8A, TMEM120B, ZNF107
Column: 13293_2024_588_MOESM3_ESM.xlsx-female_blood-Unnamed_44

Genes (17): ACTR3, ARHGEF2, BLOC1S3, C1orf210, COPS7B, CTC1, DDB1, EEF2, EID2, FGFRL1, NANOS1, PAFAH2, RPS6KB1, SEMA5A, SLC35E1, TNC, ZNF25
Column: 13293_2024_588_MOESM3_ESM.xlsx-female_blood-Unnamed_45

Genes (17): ABI2, APOL6, DFFA, EIF4EBP1, HID1, MAZ, OR7D2, POU2F1, RPL18A, SCML1, SLC25A44, SLC38A2, TXNIP, UBA3, WNK4, ZDHHC18, ZNF185
Column: 13293_2024_588_MOESM3_ESM.xlsx-female_blood-Unnamed_46

Genes (17): CPEB3, CYP27C1, EIF4EBP2, GDPD5, NR3C2, PRKAR2A, SCAF11, SCAMP2, SDE2, SGPP2, SMKR1, SRSF6, TIMM8A, UFD1, VPS37B, XRN1, YY2
Column: 13293_2024_588_MOESM3_ESM.xlsx-female_blood-Unnamed_47

Genes (17): DDX21, EPB41, ERBB2, F2RL1, FEM1B, LPCAT3, MAPK1, MLST8, MYCL, NAA15, SACK1F, SAMD4A, SKI, VGLL2, VPS13C, ZBTB34, ZNF286A
Column: 13293_2024_588_MOESM3_ESM.xlsx-female_blood-Unnamed_48

Genes (17): BPTF, CNIH1, DDX39A, E2F1, GOLGA8B, MELTF, NDUFC2-KCTD14, NEGR1, NR2F6, PRLR, RBL2, REEP4, RIF1, SLC2A3, SLC35D1, TOMM40, ZNF285
Column: 13293_2024_588_MOESM3_ESM.xlsx-female_blood-Unnamed_49

Genes (17): CCDC80, CDC50A, CTDSP1, EVC, FPR1, GPAT4, GSE1, IVNS1ABP, KCTD12, KY, PSMB5, RPL13, SLC5A3, SUB1, THBS2, TOR2A, ZNF525
Column: 13293_2024_588_MOESM3_ESM.xlsx-female_blood-Unnamed_50

Genes (17): ANKRD33B, CAPRIN2, EZH1, FOXH1, FXN, IGDCC3, MTFMT, NFIA, PARP11, PRRC2C, PTPN14, SCD, SLC6A9, TCERG1, TMED2, TMEM250, ZFPM1
Column: 13293_2024_588_MOESM3_ESM.xlsx-female_blood-Unnamed_51

Genes (17): ARF3, ARL8A, CFAP410, CKAP4, CLASP1, FHL2, GAS6, HOXD4, LRRC47, MCL1, PTPRG, SLC5A3, SMARCA4, XKR7, YWHAQ, ZNF177, ZNF670
Column: 13293_2024_588_MOESM3_ESM.xlsx-female_blood-Unnamed_52

Genes (17): AQR, COPS6, FUS, GFPT1, HASPIN, LARP1, LATS2, MAN1B1, MAP3K20, NUFIP2, PLEKHO2, PRXL2A, RAB5B, SLC9A1, SMARCC1, ZDHHC15, ZNF264
Column: 13293_2024_588_MOESM3_ESM.xlsx-female_blood-Unnamed_53

Genes (16): ACVRL1, ATXN2L, ATXN7, CBX6, EIF1AD, FUT1, GRSF1, HOXA5, MARCHF9, SERBP1, SMARCD2, SPEN, TAOK1, THBS1, TRAT1, TUB
Column: 13293_2024_588_MOESM3_ESM.xlsx-female_blood-Unnamed_54

Genes (16): ARL6IP1, CASC3, CDCA7, CEP15, DDX5, GABPB1, GOSR2, GSR, HIPK3, IRF4, NECAB1, PPP2CA, SLC1A1, SON, SRRM2, UBE2M
Column: 13293_2024_588_MOESM3_ESM.xlsx-female_blood-Unnamed_55

Genes (17): ANKRD52, CAND1, CHCHD4, DSTYK, GAPDH, GSTM3, HOXD11, LCP1, MLXIP, NIN, NTN1, PLEKHF2, RGS11, RRP12, SLC6A4, SOX11, STX2
Column: 13293_2024_588_MOESM3_ESM.xlsx-female_blood-Unnamed_56

Genes (17): CEP63, CNOT6, GLG1, HOXB5, HS6ST1, MED1, MED13L, MKLN1, NECAP2, NPVF, SH3PXD2A, SLC12A3, SLC38A1, SP100, SYT2, TNPO2, USP24
Column: 13293_2024_588_MOESM3_ESM.xlsx-female_blood-Unnamed_57

Genes (17): ADNP, CAPN15, CYB5R3, DUSP2, DVL2, ESRP1, FYRD1, IDE, N4BP1, NSF, SFN, TNPO3, TOM1L1, TYRO3, UAP1, ZDHHC8, ZNF34
Column: 13293_2024_588_MOESM3_ESM.xlsx-female_blood-Unnamed_58

Genes (17): AGFG1, BACE2, CBX6, CDX1, CTDSP2, DCAF12, FLII, GFM1, IDS, MAP7D1, NFIC, RAB11FIP4, RAPGEF1, RORB, SPTAN1, SRD5A1, SYNCRIP
Column: 13293_2024_588_MOESM3_ESM.xlsx-female_blood-Unnamed_59

Genes (17): ANKRD52, ARRDC4, AUTS2, CTCFL, HNF4A, HYOU1, KMT2D, MOAP1, MON1B, NFIB, PIN1, RAD54L2, SLC2A3, SNAPIN, SP110, SPTBN1, SRM
Column: 13293_2024_588_MOESM3_ESM.xlsx-female_blood-Unnamed_60

Genes (17): B3GAT2, CMTM4, CPA4, ERC1, EXOC8, GLCE, IFNAR1, KLHL27, MIOX, MTMR14, RAB31, S100B, SORD, SPTBN2, SZRD1, TFAP2A, ZEB1
Column: 13293_2024_588_MOESM3_ESM.xlsx-female_blood-Unnamed_61

Genes (17): AMOTL1, AZIN1, CPSF6, DDX31, DNMT3B, FAM177A1, GMEB2, IL21R, IRAK2, KCNJ6, LONRF2, MKRN1, NUP155, PPP1R37, PSMF1, SREBF2, THY1
Column: 13293_2024_588_MOESM3_ESM.xlsx-female_blood-Unnamed_62

Genes (17): ANKRD28, BTBD7, BTG2, CCBE1, ENO1, KIF5B, KPNA2, MRPS9, MYBL1, PLXDC1, PXDN, SETD5, SOX12, STAT2, SUPT16H, TMOD3, ZNF92
Column: 13293_2024_588_MOESM3_ESM.xlsx-female_blood-Unnamed_63

Genes (17): ABT1, AKAP11, BMPR2, CHD7, FBXO45, GCC1, HSP90B1, KIFC1, KMT2D, LCAT, LTA, RTTN, STK35, STX3, TRMT5, VAMP1, ZBTB7B
Column: 13293_2024_588_MOESM3_ESM.xlsx-female_blood-Unnamed_64

Genes (17): APAF1, ATXN10, CASP7, DYRK3, FAN1, GMPPB, HSD11B1L, KLHDC10, LDHA, LDHB, NCEH1, NUP37, PGM2L1, RRN3, SRCAP, SURF4, ZNF644
Column: 13293_2024_588_MOESM3_ESM.xlsx-female_blood-Unnamed_65

Genes (17): AKT1S1, ANKRD17, APIP, CGGBP1, GJB7, HOXD1, IGF2BP1, IP6K1, LETM1, LIMS1, NOTCH2, ORMDL3, SCRIB, SNX12, SUV39H1, WDR33, ZBTB4
Column: 13293_2024_588_MOESM3_ESM.xlsx-female_blood-Unnamed_66

Genes (16): AKNA, ATXN1, CNDP2, DLL4, FEM1B, GATAD2A, INIP, LYZ, MCM4, PLCE1, SH3BP5L, SPARC, STC2, TACC1, TNRC18, ZNF331
Column: 13293_2024_588_MOESM3_ESM.xlsx-female_blood-Unnamed_67

Genes (16): ALDH1A2, ATG2B, CHST6, CLIP4, COG6, DICER1, FER, MIDN, MTFP1, MYO5B, PANK1, PIK3AP1, QSER1, SUSD2, TAF4, ZNF395
Column: 13293_2024_588_MOESM3_ESM.xlsx-female_blood-Unnamed_68

Genes (16): BCL2L2, DDX56, H4C8, KSR2, MDM2, NFATC2, PLEKHA2, POMGNT2, QKI, RNF149, TAPBP, TM9SF3, TMEM127, TPRG1L, VANGL1, ZIC1
Column: 13293_2024_588_MOESM3_ESM.xlsx-female_blood-Unnamed_69

Genes (15): ASH1L, BCOR, CPAP, EIF2A, INPPL1, MID1, NEGR1, OXA1L, SAMD11, SH3PXD2A, SLC23A2, SOWAHC, TBX3, TRIM41, TXNIP
Column: 13293_2024_588_MOESM3_ESM.xlsx-female_blood-Unnamed_70

Genes (15): AMOT, APPBP2, CRAMP1, DCAF10, EXOSC10, GIGYF1, GJB7, MRFAP1, MSN, OSCAR, PDCD6IP, PRDX2, SPATA2, TMEM33, TRPS1
Column: 13293_2024_588_MOESM3_ESM.xlsx-female_blood-Unnamed_71

Genes (15): ADAMTS13, ARSL, ERF, FAM174B, IFI30, MTHFD1, PNN, POLR2D, RCBTB1, SMG7, TBL1XR1, TBR1, TEAD4, XKR4, ZNF800
Column: 13293_2024_588_MOESM3_ESM.xlsx-female_blood-Unnamed_72

Genes (15): DOCK7, HOMER2, LHFPL2, MBP, MEAK7, MEF2D, MVK, POU2F2, SACK1G, STEAP2, TMBIM6, TMEM86A, VPS53, ZFC3H1, ZNF24
Column: 13293_2024_588_MOESM3_ESM.xlsx-female_blood-Unnamed_73

Genes (15): CDK16, DCAF7, FOXK1, HIF1AN, KIF3A, LYSMD3, NBPF11, NDUFB5, PIM3, PPIC, PRKDC, SMAD1, TFRC, TRMU, VIM
Column: 13293_2024_588_MOESM3_ESM.xlsx-female_blood-Unnamed_74

Genes (15): DNLZ, FDPS, FSTL3, GPAT4, IRF2BP2, LAMC1, N4BP2L2, P4HB, PFDN6, PPL, RAD21, SLC11A2, SLC25A40, TGIF1, TMED4
Column: 13293_2024_588_MOESM3_ESM.xlsx-female_blood-Unnamed_75

Genes (15): ADARB1, C1D, JKAMP, LINS1, MFRP, NFASC, ORC1, PRKAR2A, RAF1, RALGAPB, SPRING1, THRA, TRAK2, TSPAN2, U2AF2
Column: 13293_2024_588_MOESM3_ESM.xlsx-female_blood-Unnamed_76

Genes (15): CPLANE2, FCHO1, FTO, JMY, MICB, MSL1, PARP1, PDCD4, PEX13, PSPH, TSPAN6, UBD, UBE2O, USP22, ZCCHC3
Column: 13293_2024_588_MOESM3_ESM.xlsx-female_blood-Unnamed_77

Genes (14): ARHGDIA, BBIP1, CAND1, CLXN, ISL2, MYSM1, PFN1, PSD3, PTPN14, SLC27A2, STRN4, TM7SF2, TOGARAM2, TOPORS
Column: 13293_2024_588_MOESM3_ESM.xlsx-female_blood-Unnamed_78

Genes (14): ATP1B1, CHN2, CNOT6, GPRASP1, KIF3B, NSUN7, PKM, PVR, RTL10, TBC1D8, TMEM144, TNFAIP3, TP53INP1, ZNF7
Column: 13293_2024_588_MOESM3_ESM.xlsx-female_blood-Unnamed_79

Genes (14): AKAP13, ARF3, ATP7B, BTBD10, DMWD, JAK1, LSM8, MAPK8IP3, METTL14, MTSS2, NHS, PLAGL2, RAB27A, TOP1
Column: 13293_2024_588_MOESM3_ESM.xlsx-female_blood-Unnamed_80

Genes (14): AKAP11, ARHGAP42, CA12, CDKN1A, CTIF, DBI, GNAO1, KDM5A, POLE, RACK1, SLX4, TMEM115, TPM3, URGCP
Column: 13293_2024_588_MOESM3_ESM.xlsx-female_blood-Unnamed_81

Genes (14): AGO3, AKNA, CCT6A, CDKN1B, DLL1, FBXL19, H2BC10, HUS1, MRFAP1, PON1, REL, SEC63, TPT1, TTLL7
Column: 13293_2024_588_MOESM3_ESM.xlsx-female_blood-Unnamed_82

Genes (13): CAMTA1, CDCA4, COMTD1, CTNNB1, DDX42, E2F3, NPY4R, NR2C2, PANK2, RREB1, SLC23A2, TMEM132B, ZNF692
Column: 13293_2024_588_MOESM3_ESM.xlsx-female_blood-Unnamed_83

Genes (13): AEBP2, BAHD1, BEND6, BMPR2, E2F1, ECI1, MAPK1, NLK, PIK3AP1, PRPF8, SRSF2, TRAF3, ZNF664
Column: 13293_2024_588_MOESM3_ESM.xlsx-female_blood-Unnamed_84

Genes (12): ARHGEF19, CFL2, DDB2, GAS2L1, IFT38, IMMP2L, POLI, PSMD9, SRSF7, TRIO, TYW3, ZFP91
Column: 13293_2024_588_MOESM3_ESM.xlsx-female_blood-Unnamed_85

Genes (13): ADAM17, BCL7A, CKB, DLG4, DNHD1, GLUD2, MRPS27, NARS1, NID1, RAD51, SLC1A5, SYNE3, TSNAX
Column: 13293_2024_588_MOESM3_ESM.xlsx-female_blood-Unnamed_86

Genes (12): ADAMTS7, AP3M2, ARL6IP4, DIP2A, DMPK, IGF2BP1, IRF8, MYO10, RARA, SKA1, SNRPD1, TTC3
Column: 13293_2024_588_MOESM3_ESM.xlsx-female_blood-Unnamed_87

Genes (12): ALDH1B1, CAP1, CCNJ, FEM1B, IQCE, NME4, PATZ1, RPL12, SNTB2, TSC22D3, TUB, VGF
Column: 13293_2024_588_MOESM3_ESM.xlsx-female_blood-Unnamed_88

Genes (12): AKR1D1, ARF3, ARHGAP35, CCNJL, EPHA4, MED25, PHF3, PLEKHA6, RPL27, SLC30A7, TRIM67, UBE2D3
Column: 13293_2024_588_MOESM3_ESM.xlsx-female_blood-Unnamed_89

Genes (12): DYNLL1, FUS, GABARAPL1, MAD2L2, MED12, RPL27A, STXBP2, TNFRSF21, UGCG, UTP18, VAV3, ZFPM1
Column: 13293_2024_588_MOESM3_ESM.xlsx-female_blood-Unnamed_90

Genes (12): ACTN4, ALDOA, ANKRD13B, DNAH1, GLO1, HMG20A, LRIG1, RPL28, TRIM28, TSPAN6, UNK, UQCRC2
Column: 13293_2024_588_MOESM3_ESM.xlsx-female_blood-Unnamed_91

Genes (12): CAMTA1, FYCO1, HNRNPF, MAP3K14, MKNK2, MSMO1, PTCD1, SPRY3, TRAF2, UGT2B4, XPO1, ZFHX3
Column: 13293_2024_588_MOESM3_ESM.xlsx-female_blood-Unnamed_92

Genes (12): ARHGEF25, ASB8, ATP6V1A, BTG2, HEXIM1, LIX1L, NR3C1, PDCD6IP, SC5D, SZRD1, XRCC2, YWHAG
Column: 13293_2024_588_MOESM3_ESM.xlsx-female_blood-Unnamed_93

Genes (12): ABCA12, BAK1, CARS1, DST, GDI2, HDAC2, HSP90B1, RBBP6, S100A6, TRAPPC2, YY1, ZNF35
Column: 13293_2024_588_MOESM3_ESM.xlsx-female_blood-Unnamed_94

Genes (12): ADAMTS1, GARS1, IGF1R, KLF9, MATR3, MED18, NIFK, SNX8, SRSF1, ZNF141, ZNF638, ZNF708
Column: 13293_2024_588_MOESM3_ESM.xlsx-female_blood-Unnamed_95

Genes (11): ACVR1B, CCNT1, CEBPG, GARRE1, IGF2, KHDC4, ORMDL1, SRSF7, ZBTB21, ZBTB25, ZNF208
Column: 13293_2024_588_MOESM3_ESM.xlsx-female_blood-Unnamed_96

Genes (11): AK3, CLTC, HASPIN, INSIG1, NPDC1, SGPL1, SNRPD3, SOCS3, VWA5A, ZFAND5, ZNF85
Column: 13293_2024_588_MOESM3_ESM.xlsx-female_blood-Unnamed_97

Genes (11): CSNK1A1, GDE1, H4C3, HEMK1, IVD, NOTCH2, OTUD5, SFPQ, TBXA2R, ZNF135, ZNF217
Column: 13293_2024_588_MOESM3_ESM.xlsx-female_blood-Unnamed_98

Genes (10): DSG2, GAB1, LBR, LUZP1, PHF23, RNASEH2B, TERF1, TMEM109, TRIM33, ZNF207
Column: 13293_2024_588_MOESM3_ESM.xlsx-female_blood-Unnamed_99

Genes (10): CSDE1, EIF4EBP2, ETV3, MAZ, RCOR1, REEP5, TBC1D13, TERF2, TLN1, TRIM11
Column: 13293_2024_588_MOESM3_ESM.xlsx-female_blood-Unnamed_100

Genes (10): BNC2, EWSR1, FOXF2, GSDMA, MCM3, NME4, REEP5, RUNX1T1, SLC25A16, TFDP2
Column: 13293_2024_588_MOESM3_ESM.xlsx-female_blood-Unnamed_101

Genes (10): AKR7A2, B4GALNT4, CFLAR, EHHADH, GFPT1, KMT2A, OAF, RETSAT, SLC39A7, TFPI
Column: 13293_2024_588_MOESM3_ESM.xlsx-female_blood-Unnamed_102

Genes (10): AGO2, ATRAID, CDK4, GNS, MMP2, MTMR10, PLD6, SEMA5A, TFPI2, TGFBI
Column: 13293_2024_588_MOESM3_ESM.xlsx-female_blood-Unnamed_103

Genes (10): CCNA2, CTDSP2, GOLGA4, KLF10, MAP7, MAST2, NPTX1, NR4A3, PIKFYVE, RBM28
Column: 13293_2024_588_MOESM3_ESM.xlsx-female_blood-Unnamed_104

Genes (10): ANKRD52, FAM193B, GSK3B, METTL26, OGDH, PIAS2, PTP4A2, RBMXL1, TK1, VPS13D
Column: 13293_2024_588_MOESM3_ESM.xlsx-female_blood-Unnamed_105

Genes (10): CLDN1, DCDC2, FXR1, FYCO1, GTF3C2, ORC4, SOD2, STBD1, TMEM74B, UBC
Column: 13293_2024_588_MOESM3_ESM.xlsx-female_blood-Unnamed_106

Genes (10): ACTR1A, HDGF, PDS5A, PEX13, RAB43, SEPTIN9, STRBP, SYMPK, USP1, USP14
Column: 13293_2024_588_MOESM3_ESM.xlsx-female_blood-Unnamed_107

Genes (10): BSG, CEP63, FOXJ3, HELLS, PKM, PLXNA3, TMEM250, USP9X, VEGFC, ZBED1
Column: 13293_2024_588_MOESM3_ESM.xlsx-female_blood-Unnamed_108

Genes (9): ARID1A, EPCIP, FKBP4, HNRNPA2B1, ID3, LRAT, PKP2, TRPV1, TTYH3
Column: 13293_2024_588_MOESM3_ESM.xlsx-female_blood-Unnamed_109

Genes (9): CCNJ, GTF3C4, HNRNPH1, IRAK1, KCNK6, POLE, RNF20, TRRAP, XRCC2
Column: 13293_2024_588_MOESM3_ESM.xlsx-female_blood-Unnamed_110

Genes (9): ACTG1, ATXN1, HNRNPL, KATNB1, POU2F1, SEMA3G, SNAP29, STX7, ZNF157
Column: 13293_2024_588_MOESM3_ESM.xlsx-female_blood-Unnamed_111

Genes (9): ADARB1, ATXN7L3, BCL2L2, CIAO1, CUL4B, IRF4, PPA1, SPINT3, ZNF215
Column: 13293_2024_588_MOESM3_ESM.xlsx-female_blood-Unnamed_112

Genes (9): ADAMTS4, ALCAM, BAZ2A, ITGA2, MAPK3, PIK3R2, SLC30A4, SLC39A10, TEAD2
Column: 13293_2024_588_MOESM3_ESM.xlsx-female_blood-Unnamed_113

Genes (9): AMD1, CDC42BPA, CEP164, JUNB, LRRC47, MPDU1, NACC1, PTPRF, SLC25A16
Column: 13293_2024_588_MOESM3_ESM.xlsx-female_blood-Unnamed_114

Genes (9): ANGEL1, ATP1A1, H6PD, KIF5B, PPM1D, RAD9A, SHOC2, SRGAP1, ZFP36
Column: 13293_2024_588_MOESM3_ESM.xlsx-female_blood-Unnamed_115

Genes (9): BCL9, KHSRP, KLC1, KMT2D, NUP93, RBBP7, RHOC, VPS28, ZNF398
Column: 13293_2024_588_MOESM3_ESM.xlsx-female_blood-Unnamed_116

Genes (9): BMF, CHAF1B, CLIP1, DDB1, GPR107, GTPBP2, MEF2A, MELK, NUMB
Column: 13293_2024_588_MOESM3_ESM.xlsx-female_blood-Unnamed_117

Genes (9): BLOC1S5, DLG4, EIF3B, MAPK11, MEIS2, RPL36A, SRSF2, STK24, ZBTB24
Column: 13293_2024_588_MOESM3_ESM.xlsx-female_blood-Unnamed_118

Genes (9): C6orf47, CDS2, DUSP2, EGR1, FAM20B, MIPEP, SRSF7, THOC5, TNS3
Column: 13293_2024_588_MOESM3_ESM.xlsx-female_blood-Unnamed_119

Genes (9): ANXA11, EIF4G1, FKRP, MKI67, PABPC4, SKI, SLC25A12, WASF2, ZBTB46
Column: 13293_2024_588_MOESM3_ESM.xlsx-female_blood-Unnamed_120

Genes (9): CDC42EP1, DCAF7, EXT1, LIMD1, MCTP1, NRP1, NUCLEOLIN, SERPINA3, SRF
Column: 13293_2024_588_MOESM3_ESM.xlsx-female_blood-Unnamed_121

Genes (9): AP2A1, EXTL3, FBXO31, GMPS, IGSF6, MPZL1, TBCA, YBX1, ZC3H12D
Column: 13293_2024_588_MOESM3_ESM.xlsx-female_blood-Unnamed_122

Genes (9): ALDH3A2, EIF2B5, FGF1, FGF3, OLR1, SLC16A4, SLC25A32, TESK2, TMF1
Column: 13293_2024_588_MOESM3_ESM.xlsx-female_blood-Unnamed_123

Genes (9): CDK5R2, FCRL4, FLNA, OSBP, RASSF9, RPS9, SLC25A6, TRIO, ZER1
Column: 13293_2024_588_MOESM3_ESM.xlsx-female_blood-Unnamed_124

Genes (9): ARHGDIA, FUS, MT-ND6, PAFAH1B1, RPS6KA4, SEC23B, SLC33A1, TUB, ZNF644
Column: 13293_2024_588_MOESM3_ESM.xlsx-female_blood-Unnamed_125

Genes (9): ADGRL1, BAZ1B, DDR1, FYN, LCOR, NCKAP1, PAFAH1B2, SOCS6, ZNF12
Column: 13293_2024_588_MOESM3_ESM.xlsx-female_blood-Unnamed_126

Genes (9): CALM3, FAXC, GAK, GCN1, GTF3C4, MAP7, PDE3A, RAB10, ZNF136
Column: 13293_2024_588_MOESM3_ESM.xlsx-female_blood-Unnamed_127

Genes (9): CAPNS1, DBF4, GNAS, LENG9, PGM3, RPL23, SLC16A6, TMEM87B, ZNF180
Column: 13293_2024_588_MOESM3_ESM.xlsx-female_blood-Unnamed_128

Genes (9): AIFM1, CENPB, GOLGB1, H2AX, MCU, NRXN3, PNRC1, PPP6C, USP7
Column: 13293_2024_588_MOESM3_ESM.xlsx-female_blood-Unnamed_129

Genes (8): CTSD, HIVEP1, INKA2, KMT2D, RAB40B, SCAF11, SRGN, ZNF254
Column: 13293_2024_588_MOESM3_ESM.xlsx-female_blood-Unnamed_130

Genes (9): AKAP1, DYNC1LI2, H4C4, HNRNPA2B1, LIAS, PRKACB, RAB3D, TMEM44, ZBED1
Column: 13293_2024_588_MOESM3_ESM.xlsx-female_blood-Unnamed_131

Genes (9): ARID3A, DEDD, H2AC11, HNRNPU, MAPK6, MYOCD, N4BP1, SCRG1, TRRAP
Column: 13293_2024_588_MOESM3_ESM.xlsx-female_blood-Unnamed_132

Genes (9): ARHGAP11A, DSG2, H4C15, HSPA4, MTA2, PSMD10, SYAP1, TTF2, ZNF652
Column: 13293_2024_588_MOESM3_ESM.xlsx-female_blood-Unnamed_133

Genes (9): ATG14, EEF2, IL1RAP, MED24, MED8, MYO18A, PTPN4, TNFRSF11A, TWF1
Column: 13293_2024_588_MOESM3_ESM.xlsx-female_blood-Unnamed_134

Genes (9): EIF4G1, FOXK2, MAGI1, MLXIP, RAB11FIP2, RBBP8, TMCC2, TNFRSF10B, XKR4
Column: 13293_2024_588_MOESM3_ESM.xlsx-female_blood-Unnamed_135

Genes (9): ANTXR2, CYTH1, ELK1, INPP5F, INSIG1, LIMD1, NR1D2, REV3L, SMG1
Column: 13293_2024_588_MOESM3_ESM.xlsx-female_blood-Unnamed_136

Genes (9): CCDC43, EMD, KLC1, PDCD4, RIT1, SH2B3, TRIP13, TTLL12, USP10
Column: 13293_2024_588_MOESM3_ESM.xlsx-female_blood-Unnamed_137

Genes (9): DEDD, EIF4E2, EMP1, GJC1, LBR, PARP16, RPS25, TMEM198, WWC1
Column: 13293_2024_588_MOESM3_ESM.xlsx-female_blood-Unnamed_138

Genes (9): ABCC5, ACSL6, CCND1, EN2, LEPR, RUNDC3B, S100A11, TAOK2, TECR
Column: 13293_2024_588_MOESM3_ESM.xlsx-female_blood-Unnamed_139

Genes (9): AP3S2, CDKN1B, FADS1, MIER3, NPEPPS, NPTXR, SKIL, SLC29A1, TMEM59
Column: 13293_2024_588_MOESM3_ESM.xlsx-female_blood-Unnamed_140

Genes (9): BAG3, FOXM1, HIPK3, LRRC8B, MAP1B, MPDU1, SF3A1, SLC5A3, ZNF48
Column: 13293_2024_588_MOESM3_ESM.xlsx-female_blood-Unnamed_141

Genes (9): BMPR2, FLNB, H6PD, HYOU1, MCM6, N4BP1, ORC6, SMARCD2, UNC13D
Column: 13293_2024_588_MOESM3_ESM.xlsx-female_blood-Unnamed_142

Genes (9): DSTYK, FLOT2, GK5, IGF2BP1, MDK, NCOR2, PAICS, PUM1, SOX11
Column: 13293_2024_588_MOESM3_ESM.xlsx-female_blood-Unnamed_143

Genes (9): BLTP2, FUT8, GPR137C, MDM2, NEK4, POLQ, SH3PXD2A, TECPR1, TLN1
Column: 13293_2024_588_MOESM3_ESM.xlsx-female_blood-Unnamed_144

Genes (9): CTR9, EEIG2, GABBR1, HEATR5A, KMT2A, MLEC, PHF19, SLC12A7, VAMP7
Column: 13293_2024_588_MOESM3_ESM.xlsx-female_blood-Unnamed_145

Genes (9): ANKRD52, FAM221B, KDM5B, LRP10, MAML1, MSH6, PPP1R12A, SDC3, SYT4
Column: 13293_2024_588_MOESM3_ESM.xlsx-female_blood-Unnamed_146

Genes (9): ASXL2, CCDC69, GREB1, HDLBP, NASP, SAMD12, SEC16A, SEC62, ZNF460
Column: 13293_2024_588_MOESM3_ESM.xlsx-female_blood-Unnamed_147

Genes (9): C6orf132, DGCR2, FGFR1OP2, HNRNPU, NFKBIE, RER1, TIA1, TMPO, TRAM2
Column: 13293_2024_588_MOESM3_ESM.xlsx-female_blood-Unnamed_148

Genes (9): BLTP2, OAZ1, PDCD6, SEC63, TIMM10, TMEM170B, TNC, TSN, UBE2I
Column: 13293_2024_588_MOESM3_ESM.xlsx-female_blood-Unnamed_149

Genes (9): CA5B, IRF4, NOTCH2, PIK3CB, RGS17, SECISBP2L, TMEM239, TOB1, UBE3A
Column: 13293_2024_588_MOESM3_ESM.xlsx-female_blood-Unnamed_150

Genes (9): ALMS1, AP3S2, DOCK4, KCNC4, KCTD7, PNLIPRP2, RNF11, TAF6L, ZNF652
Column: 13293_2024_588_MOESM3_ESM.xlsx-female_blood-Unnamed_151

Genes (9): BCL2L2, CUL5, LGALS3BP, MEX3A, PON2, SEPHS1, SIGMAR1, TRUB2, USP34
Column: 13293_2024_588_MOESM3_ESM.xlsx-female_blood-Unnamed_152

Genes (9): ASS1, EIF4A3, GPR82, LMNA, LRRC41, PRKAA1, YBX3, ZBTB44, ZNF292
Column: 13293_2024_588_MOESM3_ESM.xlsx-female_blood-Unnamed_153

Genes (9): CCND2, CKAP5, CYBB, EMC1, LRP5, PDLIM3, PSMC4, SEMA4D, STX16
Column: 13293_2024_588_MOESM3_ESM.xlsx-female_blood-Unnamed_154

Genes (9): AVL9, BECN1, CCT2, COMMD9, HLCS, LTBP1, NFE2L1, RAB5B, RNF40
Column: 13293_2024_588_MOESM3_ESM.xlsx-female_blood-Unnamed_155

Genes (9): DGAT1, DNMBP, IL2RA, IVNS1ABP, MAZ, RABGGTB, RACGAP1, STMN1, URB2
Column: 13293_2024_588_MOESM3_ESM.xlsx-female_blood-Unnamed_156

Genes (9): CCR5, ERF, MID1, NFAT5, PARVB, POFUT2, REV3L, SNX3, SPATA2
Column: 13293_2024_588_MOESM3_ESM.xlsx-female_blood-Unnamed_157

Genes (9): ADRB1, ATP2B1, BICD2, EEF2K, KDM5B, MME, RGS16, TESPA1, TNFRSF11A
Column: 13293_2024_588_MOESM3_ESM.xlsx-female_blood-Unnamed_158

Genes (9): AHCYL1, AREL1, ARHGEF7, CYP2B6, IRAK4, MMP2, SASH1, SAT1, YWHAZ
Column: 13293_2024_588_MOESM3_ESM.xlsx-female_blood-Unnamed_159

Genes (9): DDIT4, EXOSC2, FUBP3, HNRNPM, HSD17B12, HTR1F, MSMO1, TELO2, ZNF460
Column: 13293_2024_588_MOESM3_ESM.xlsx-female_blood-Unnamed_160

Paper: PMC10832236 (part 1 of 9)
